Paper: PMC11301928
Gene lists read by software from the paper's tables and supplementary files (Rummagene). Names were converted to human gene symbols, whatever the organism studied; row order is not kept.

Column: oyae181.032.nxml--Frequent_Genomic_Alterations_in_uRCC_n_184
Genes (9): BAP1, FAT1, MTOR, NF2, PBRM1, SETD2, TERT, TP53, VHL
